Paper: PMC11284895
Gene lists read by software from the paper's tables and supplementary files (Rummagene). Names were converted to human gene symbols, whatever the organism studied; row order is not kept.

Column: jtim-2023-0131_sm.pdf-0-Unnamed_0
Genes (5): CXCL10, IL6, LCN2, GAPDH, COL1A1
